Paper: PMC7910621
Source: Rummagene, which extracts columns of genes from supplementary tables. Genes are given as human symbols even where the study used another organism, and not in the table's order.

Column: 41419_2021_3512_MOESM3_ESM.xlsx-g1_VS_g2_p005fc2mean7-GeneSymbol
Caption: Supplementary Data File
Genes (783): A1BG, ABCC10, ABCC8, ABO, ACAD9, ACAP1, ACER2, ACKR4, ACOXL, ACSM2B, ACSM3, ADA2, ADAM33, ADAM8, ADAMTS2, ADAP2, ADCY7, ADGRG3, ADGRG6, AGBL4, AHCTF1, AIF1, AIM2, AKNAD1, AKR1B10, AKR1B15, AKR1C1, AKR1C3, AKR1C4, AKR1C8, ALDH1L2, ALDH3A1, ALKAL2, ALOX15B, AMPD1, ANKRD24, ANKRD31, ANKRD36, ANKRD36B, APBB1IP, APOA1, APOBEC3F, APOC1, APOE, APOH, APOL2, APOLD1, AQP10, ARHGAP15, ARHGAP27, ARHGAP30, ARHGAP4, ARHGAP45, ARHGEF18, ARMC5, ARPC1B, ARSD, ASB2, ATP2A3, ATP7A, ATXN7L2, AXDND1, AZGP1, B3GALNT1, BAMBI, BANK1, BASP1, BCL2, BCL2L11, BEX1, BIN3, BLK, BLM, BMP5, BMP6, BNIP5, BORA, BORCS6, BPIFB1, BRD4, BST2, BTN2A2, BTN3A1, C11orf42, C16orf54, C1QA, C1QC, C1R, C1orf226, C20orf141, C20orf204, C20orf96, C3, C4orf17, CA6, CAMK1D, CAMSAP1, CAPG, CAPN8, CARD16, CASP1, CASP10, CBFA2T3, CCDC149, CCDC172, CCDC34, CCDC88B, CCL16, CCL18, CCL20, CCL28, CCL3, CCRL2, CCSER2, CD14, CD163, CD19, CD27, CD36, CD38, CD3G, CD74, CD79A, CDA, CDCA5, CDK1, CDKN1C, CDT1, CEL, CELA2A, CELF4, CENPM, CES2, CFAP410, CFAP99, CFI, CFP, CHAD, CHODL, CHST15, CHST2, CIITA, CIMAP1A, CIMAP1B, CKLF, CLDN24, CLEC10A, CLEC12B, CLEC4A, CMKLR1, CMTM7, CNFN, CNIH3, COL17A1, COL1A2, COL23A1, COL27A1, COL3A1, CORO1A, COXFA4L3, CPNE7, CR2, CRIP1, CSH1, CSK, CSTA, CSTB, CTHRC1, CTRC, CTU2, CWH43, CXCL13, CXCL14, CXCL3, CXorf65, CYBA, CYBB, CYP17A1, CYP2J2, CYP2S1, CYTH4, DAPP1, DENND1C, DENND3, DENND6B, DERL3, DHFR, DHRS9, DIS3L2, DNM3, DOCK8, DOK3, DOP1A, DPYS, DUOX2, DUOXA1, DUOXA2, DUSP5, DYRK1B, E2F2, E2F7, E2F8, EAF2, EFNB1, EGFR, EHBP1L1, EIPR1, ELF3, ELFN2, EMB, EMILIN2, ENTPD1, EPHB2, EPS8L3, ERBB4, ERO1B, ERP27, EVI2A, EVI2B, EYA2, EYS, EZH2, FAM124B, FAM149A, FAM151A, FAM167A, FAM219A, FAM3D, FAM78A, FANCD2, FBXO5, FBXO8, FCGBP, FCRL1, FCRL2, FCRL3, FCRL5, FDCSP, FERMT1, FGF13, FGR, FHL2, FIBCD1, FOXN3, FSIP2, FUT3, FXYD5, G6PC3, GATA4, GBP2, GBP5, GDF5, GDPGP1, GFRA3, GGT7, GJD3, GLIPR2, GLMP, GMFG, GMIP, GNAI1, GNAZ, GNB1L, GNG7, GNRH2, GOLM1, GPNMB, GPR152, GRK1, GRK6, GSDMB, GSTM4, H1-5, H2AC11, H2AC13, H2AC14, H2AC15, H2AC21, H2AC4, H2AC6, H2AC7, H2BC12, H2BC13, H2BC14, H2BC3, H2BC5, H3C15, H3C2, H4C6, HAPLN3, HAS3, HBM, HCLS1, HCST, HENMT1, HLA-DMA, HLA-DMB, HLA-DOA, HLA-DOB, HLA-DPA1, HLA-DPB1, HLA-DQA1, HLA-DQA2, HLA-DQB1, HLA-DRA, HLA-DRB1, HLA-DRB5, HLA-F, HMGB2, HOXA6, HPN, HS3ST1, HSD17B11, HSD17B2, HSH2D, HSP90B1, HYDIN, ICAM4, ID1, IDO1, IFFO1, IFI16, IFI27, IFI27L2, IFNGR2, IFNL2, IGF1, IGFBPL1, IGFLR1, IGFN1, IGLL1, IGLL5, IHH, IKBIP, IKZF3, IL10RA, IL16, IL22RA1, IL27RA, IL2RG, IL32, IL4I1, IL4R, IL7, INA, INAVA, INPP5D, IRAG2, IRAK1, IRF1, IRF4, IRF7, IRF9, ISG15, ITGA4, ITGAL, ITGB2, ITGB7, JAK3, JCHAIN, KANK3, KATNB1, KCNA3, KCNC3, KCNE3, KCNJ8, KCNK12, KCNK5, KCNN3, KCNN4, KCNQ3, KCTD8, KDM8, KHDC1, KIAA1671, KIAA1958, KIF17, KIF1A, KIF22, KIF2C, KLF1, KLF16, KLF9, KLHL6, KLRC1, KLRG2, KNTC1, KRT78, KRT8, KRTAP2-1, KRTAP5-7, LAIR1, LAMP3, LAMP5, LAPTM5, LAT2, LAX1, LCN2, LEF1, LEPR, LETM1, LGALS2, LGALS4, LGALS9, LGALS9C, LGI3, LHB, LILRB1, LILRB2, LIMK2, LMAN1L, LMF1, LONRF2, LOXL2, LRRC3, LRRC46, LSP1, LST1, LTF, LY96, LYN, LYPD2, MAF, MAFG, MAGEA6, MAP1LC3A, MAP1S, MAP7D1, MATCAP2, MCM9, MCUB, MDFI, MDK, MED8, MEF2B, MEF2C, MEI1, MELK, MFNG, MIA, MICALL1, MICB, MKNK2, MMP19, MMP7, MMP9, MORN3, MPEG1, MR1, MRAP2, MRGPRX3, MROH6, MRPL28, MS4A6A, MSN, MTMR1, MX1, MXD1, MYO1A, MYO1F, MZB1, NALCN, NAPSA, NBPF11, NCAPD2, NCF1, NCF4, NECTIN4, NELFB, NES, NEUROG3, NFATC2, NIP7, NLE1, NLRP14, NME3, NMNAT1, NMU, NPB, NPR1, NUSAP1, OAS2, OASL, OPN1MW, OR3A3, OR4N4, OR51I1, OR6A2, OR7A17, OSBPL3, OTOS, OTUB2, P2RX2, P2RY4, P2RY8, PABPC1L2B, PACRG, PADI3, PAIP2B, PAPLN, PAQR6, PARP14, PATL2, PAX4, PBK, PBX4, PBXIP1, PCNX3, PDCD6, PDE4B, PDK1, PDK4, PER1, PFDN4, PFKP, PGA4, PGAM2, PHC1, PHGDH, PHGR1, PHLDA1, PI4KA, PIEZO1, PIF1, PIGR, PIK3CG, PIM2, PINK1, PIR, PKP3, PLA2G10, PLA2G1B, PLA2G4C, PLAAT2, PLAC8, PLAUR, PLBD1, PLBD2, PLCB1, PLCB2, PLCG2, PLEK, PLEKHG2, PLEKHM3, PLEKHO1, PLOD1, PLSCR1, PMAIP1, PNLIPRP2, PNOC, POLR3D, POM121L12, POPDC3, PPARG, PPP1R18, PRDM1, PRMT2IP, PRR21, PRSS12, PRSS33, PRSS41, PRSS56, PSMB10, PSMB11, PSPN, PSTPIP1, PTGDR2, PTGDS, PTGER3, PTK2B, PTK7, PTPRC, PXYLP1, QKI, RAB26, RAB35, RAB37, RABGEF1, RAD51, RAD54L, RAPH1, RASGEF1B, RASGRP3, RASGRP4, RASSF2, RBPJL, RDH12, RECQL5, RELB, RELL2, RET, RFTN1, RGS11, RGS2, RHBDL2, RHOB, RHOBTB3, RHOH, RIMS3, RINL, RNASE6, RNF183, ROBO3, RPP25, RPP30, RSPH9, RTN4RL2, RUNX2, RUNX3, RXFP4, S100A5, S100A6, S100P, S1PR4, SACK1E, SAMD9L, SAMHD1, SASH3, SBK2, SCGN, SCN3A, SCNN1D, SCUBE2, SDC1, SDCBP2, SDF2L1, SEMA3C, SERPING1, SERPINI1, SFTPA2, SFXN5, SGF29, SH2B2, SH2D1A, SH2D5, SHISA6, SHISA7, SIGLEC14, SIGLEC15, SLAMF7, SLC10A1, SLC14A1, SLC14A2, SLC16A3, SLC16A5, SLC17A9, SLC1A2, SLC22A10, SLC22A13, SLC23A2, SLC26A6, SLC2A1, SLC2A6, SLC39A8, SLC45A3, SLC4A8, SLC5A2, SLC7A2, SLC7A7, SLCO1A2, SLCO2B1, SLFN11, SLPI, SNRNP70, SNRPB2, SOX30, SP140, SPAG4, SPAG5, SPATA21, SPC25, SPDL1, SPIB, SPINK1, SPMIP6, SPOCK2, SPTSSB, SRGN, SSC5D, SSTR2, ST3GAL5, ST8SIA4, STAB1, STAMBP, STARD5, STEAP1, STEAP1B, STYK1, SUFU, SUGCT, SULT1C2, SUN5, SV2A, SYK, SYNGR1, SYTL2, TAC3, TAC4, TACSTD2, TAS1R3, TASL, TBKBP1, TCEAL2, TCL1B, TCOF1, TEDC1, TENM3, TFF1, TFRC, TGFB1I1, TGFB3, TGFBI, THEMIS2, THOC6, TIMP1, TK1, TKTL1, TLR1, TMC5, TMC6, TMEM235, TMEM238, TMEM54, TMPRSS4, TNFAIP8, TNFRSF17, TNFRSF4, TNFRSF6B, TNRC18, TP53INP1, TPM4, TPO, TPST2, TRAF3IP3, TRANK1, TRIM14, TRIM31, TRIM36, TSC22D3, TSHZ2, TSKU, TSNARE1, TSPAN33, TSPO2, TTC16, TTC7B, TUBA4A, TWF2, TXNDC5, TYMS, UBAP2, UBD, UCP2, UGT1A6, UGT1A8, UMODL1, UNC13B, UNC5CL, USH1C, VAV1, VDR, VILL, VNN1, VSIR, VWCE, WARS1, WAS, WDR90, WIPF1, WNT6, XCR1, XRCC3, XRN2, ZBP1, ZC3H12A, ZFHX3, ZFTA, ZMIZ1, ZNF215, ZNF532, ZNF562, ZNF792, ZSWIM7
